Paper: PMC8987207 (part 6 of 6)
Gene lists read by software from the paper's tables and supplementary files (Rummagene). Names were converted to human gene symbols, whatever the organism studied; row order is not kept.

Column: DataSheet_1.xls-TF_targets_Fig_2A-NFAT_Lit
Caption: Advanced qPCR mix (Wisent). Primer sequences used for specific mRNA amplification are listed in **Supplemental Table S1**  Click here for additional data file
Genes (98): IPO5, CEBPB, CALM3, VEGFA, KPNA6, IL3, RELA, ITK, SP3, CALM2, IL13, SLA, NFATC1, KPNA1, BCL2, PIN1, ACTB, CD3G, PPP3CC, CD3E, XPO4, NFKBIE, VAV2, MEF2D, VAV3, IFNG, PPP3R1, IL4, CNR1, MAPK9, CSF2, EGR2, FOS, FOSL2, IL10, OPRD1, NFKB2, GSK3B, NFATC2, PPP3CB, MYF5, CDKN1A, TRPV6, NFATC4, NFKBIB, CAMK2B, NCK2, TNF, P2RX7, NFATC3, MAP3K8, BAD, CTLA4, NPPB, IL1B, CALM1, FOSL1, KPNA3, CSNK2A1, IL5, FOSB, GATA4, MAPK8, PAK1, XPO1, KPNA4, CD247, IL2RA, EGR3, JUNB, SFN, NFATC2IP, CD69, TRAF2, CD40LG, FKBP1B, IL2, FASLG, IFNB1, CAMK4, PPIA, NFAT5, GAPDH, MAPK14, TGFB1, IFNA1, JUN, SP1, CDK4, CIB2, MEF2A, IL6, RPL13A, CSNK2B, FCER1A, PTPRC, MYOZ1, XPOT

Column: DataSheet_1.xls-TF_targets_Fig_2A-Nf-KB_Lit
Caption: Advanced qPCR mix (Wisent). Primer sequences used for specific mRNA amplification are listed in **Supplemental Table S1**  Click here for additional data file
Genes (408): TRAF2, BMP2, GZMB, ENG, TNC, CCL5, CSF1, CCL22, NPY1R, F11R, PRL, DIO2, CXCR2, S100A4, SLC3A2, LTF, KDM6B, KLF10, BLNK, SKP2, OXTR, FGF8, KCNK5, DMP1, BRCA2, CCL23, HMGN1, PTX3, INHBA, IGFBP1, PRDM1, APOBEC2, AICDA, KISS1, DPYD, F8, PYCARD, NUAK2, TNFSF13B, IL13, ST6GAL1, MDK, SPI1, SLC6A6, S100A6, UPK1B, GRIN2A, CYP2E1, IRF7, PTPN1, LYZ, IL9, CCL28, PGK1, SH3BGRL, SPATA19, FOS, BCL2A1, NOD2, RAG2, SELE, CXCL8, SCNN1A, TAPBP, NFKBIZ, AFP, TLR9, KRT5, TFEC, EBI3, VEGFC, CASP4, ZNF366, B2M, SNAI1, PIM1, WNT10B, PTGES, VCAM1, OPN1SW, G6PC1, CCL2, ADH1A, UCP2, ENO2, CCR5, RIPK2, TRB, IRF1, EPO, RAG1, CD209, HBE1, IL1RN, TLR2, CXCL11, S100A10, BAX, E2F3, BMP4, MX1, TFF3, IGFBP2, NR4A2, CCND1, CYP7B1, TF, PTPN13, IL11, RBBP4, IL1B, XIAP, CCL17, TNFRSF4, FSTL3, REL, PSMB9, IL10, HGF, MT3, SAA2, ABCA1, C4BPA, NFKBIE, SOX9, GRM2, TRPC1, SERPINA3, BGN, SERPINE1, TFPI2, CCL15, NFKB2, FCGRT, NOS1, SELENOS, TIFA, CFLAR, HOXA9, CRP, PSME2, LTB, NQO1, CCR7, MMP3, BCL2L1, ADORA2A, CDKN1A, PPARGC1B, HAMP, EPHA1, LIPG, BCL2, DNASE1L2, PTGIS, CCND3, OLR1, PDGFB, CXCL3, KITLG, NOS2, CXCL10, SELP, ERVW-1, CCND2, BCL2L11, ABCG5, HLA-B, EGFR, CD40, CDK6, PGR, CFB, PLCD1, HSD17B8, PLK3, ALOX12, CIDEA, C3, CCL1, STAT5A, GUCY1A2, ART1, CD86, CSF3, IL12B, ELF3, PTGDS, TNFAIP3, NLRP2, MMP9, IL2RA, F3, PGLYRP1, HLA-G, GSTP1, PDYN, TNIP3, TNFRSF1B, CCL19, C4A, GJB1, CYP27B1, REV3L, AMACR, IL1A, MUC2, HBZ, IL6, SUPV3L1, APOC3, GCNT1, IL23A, PPP5C, APOE, CCL4, YY1, GCLC, KCNN2, GAD1, CD3G, TNFAIP2, FAS, PIK3CA, THBS1, NGF, FABP6, HSP90AA1, CREB3, HAS1, CYP19A1, IER3, SERPINA1, CSF2, ALOX5, BDKRB1, IL32, IL17A, TWIST1, GCLM, TRAF1, SENP2, ICOS, CXCL9, ADRA2B, CLDN2, OPRD1, JUNB, CD44, CEBPD, PENK, SOD1, HSD11B2, PSME1, KRT6B, SAA1, CALCA, ADAM19, BMI1, GNAI2, PTGS2, CD83, FTH1, LGALS3, PRKCD, SERPINB1, THBS2, RELB, EDN1, AQP4, FN1, DUSP1, TGM2, MAP4K1, MYB, GATA3, GADD45B, RACK1, CALCB, AMH, ORM1, MYC, CD80, COL1A2, GRIN1, ABCB4, SDC4, HIF1A, BCL3, TICAM1, ABCB9, IFNB1, PAFAH2, DCTN4, VIM, AGT, AR, BTK, LEF1, MMP1, PIGF, ASPH, AGER, CHI3L1, APOD, TACR1, SLC11A2, CD48, ICAM1, ADORA1, AHCTF1, WT1, OPRM1, PRF1, DEFB4A, AKR1C1, LAMB2, IFI44L, PRKACA, IDO1, FASLG, FCER2, IFNG, CTSB, CD274, TAP1, NFKB1, CD40LG, PAX8, KRT15, IL2, CAV1, BACE1, ABCC6, GBP1, NFKBIA, IRF4, PDE7A, POMC, TERT, CD38, UPP1, MYLK, MYOZ1, ATP1A2, CXCR5, ABCB1, CTSL, MTHFR, IER2, PTS, ANGPT1, G6PD, TNIP1, ASS1, MBP, CR2, SOD2, CXCL5, ABCG8, PTAFR, NOX1, CCL20, IL12A, TNFSF10, VPS53, CXCL6, PTEN, LTA, PTHLH, IL15, KRT3, HPSE, PLAU, XDH, ST8SIA1, UGGT1, TGM1, IRF2, SLC16A1, BDNF, GNRH2, NRG1, CXCL1, KLK3, SERPINA2, TNFSF15, LCN2, CDX1, IL27, C2CD4A, ERBB2, TNF, NR3C1, MADCAM1, UBE2M, TREM1, ARFRP1, BNIP3, HMOX1, TP53, CCL3, SPP1, LBP, NCAM1, EGR1, SERPINE2, TNFRSF9

Column: DataSheet_1.xls-TF_targets_Fig_2A-CTNNB1_TfactS
Caption: Advanced qPCR mix (Wisent). Primer sequences used for specific mRNA amplification are listed in **Supplemental Table S1**  Click here for additional data file
Genes (300): NAIP, MARK4, EPHB3, PLS3, TRD, TGFB2, MYF5, NOTCH1, NEDD4L, TTLL5, NRCAM, VCAN, CYP24A1, AR, RET, HYCC1, KLF4, DDX17, STAT3, CCN4, DUSP6, LEF1, WNT11, TBX3, AATF, SEMA3C, KRT1, CDKN1B, NPM1, FGF18, GPX2, CRAT, DEFA5, FST, PTTG1, SDC2, VIM, SP5, NT5E, BMP4, PDCD5, SPP1, KLF5, BIK, LMO2, VEGFC, GJA5, JUN, CTNND2, MYCN, TMOD1, CASP4, TWIST1, SLC26A2, SIM2, LGALS3, EDN3, LECT2, TTC9, PTX3, MSX2, TPO, CASP3, ITGB1, GAD1, TOB2, DYNC1I1, MME, LIMA1, CRIPTO, PLK2, FOSL1, ROCK1, PCCA, CER1, BIRC5, PTEN, FSCN1, DCT, DIO2, CCND3, TP53BP1, FGF20, LEP, PLA2G2A, WIF1, BAMBI, KLK3, BCL2L2, BCL2, DMP1, PPID, CXCL6, BOK, RCN1, HTRA1, FOXN1, TSC22D1, STARD7, PTGS2, NOS2, PLAUR, CDKN1C, DNMT1, CYCS, SCGB2A2, NKD1, MSX1, HIF1A, SAA1, CCL7, GREM2, GJA1, DBH, TJP1, MMP1, SERPINA3, UBE2B, DKK4, HOXB4, FZD7, FUT8, DAPK2, APCDD1, BAG2, SERPINA5, BCL2L1, E2F1, ARL4A, CLDN2, EPB41L4A, VEGFA, CDX4, FZD2, EMX2, ADGRG2, TAGLN, PKD1, MYCBP, SLC2A14, ENTREP1, GAST, MYH2, MYBL2, DPEP1, CYP2B6, CDH3, LAMC2, APP, MXD1, S100A4, FZD3, TBXT, SMC3, SLC2A3, ECM1, LRP1, TNFRSF11B, MMP7, ARHGAP26, SOX10, DAP3, INHBB, MLLT10, CST4, FN1, SGK1, MSLN, INHA, RSPO2, MYOD1, AKAP13, SLC7A8, ID3, REST, PPARG, CTNNA2, AKT1, IDO1, ITGA1, ADAM2, AMHR2, CAPN2, ALDH1A1, DLL1, CEACAM5, ETV5, NTSR1, MAP3K6, SLC1A5, CDKN1A, GLI2, CCND1, PHEX, CNN2, F13A1, PCSK6, CD4, IL6, CDC6, PTCH1, SRSF3, ENC1, CCN5, EDN1, CCN2, TSPAN8, IL1R1, FGF9, IFITM1, EPCAM, GJA4, CXCL12, NPPC, EPHB2, SFN, MMP2, TCF7, SLC6A2, TCF4, RPL29, FBLN2, CD14, PAX8, NEUROG1, KRT5, SFRP4, PPARD, ID2, IKBKG, CEACAM1, RASGRF1, NKX2-2, HSD17B2, EN2, IRS1, CTNNB1, LBX1, ALDH3A2, GLUL, ZYX, AXIN2, QPCT, TLE1, GLI3, L1CAM, DKK1, BMP2, MMP26, CCL2, UGCG, LY6G6D, ABCB1, SERPINA1, NR4A1, CXCL8, FADD, CYP26A1, CDX1, RARG, MTAP, CD44, ISYNA1, FZD1, TP53I11, IHH, SPN, NOTUM, MUC6, FUT1, FRK, CASP7, BIRC7, SPAG11B, ENPP2, APOD, CEBPA, PML, HERPUD1, MYC, CEACAM6, LYZ, IGF2, EMP1, BAG3, STMN2, BTRC, PDCD6IP, SERPIND1, IGF1, IGFBP6, KLK2, MMP9, ASNS, MEOX2, DSP, MET, GLCE, RUNX2, RBP1

Column: DataSheet_1.xls-TF_targets_Fig_2A-LEF1_TfactS
Caption: Advanced qPCR mix (Wisent). Primer sequences used for specific mRNA amplification are listed in **Supplemental Table S1**  Click here for additional data file
Genes (48): ROCK1, CDX4, MYF5, PITX2, SGPP1, CD19, CCL7, DSP, CASP4, RAG2, EDA, ADA, DLL1, MMP7, CDX1, MYCBP, CCND1, CCR5, TCF7L1, AR, BIRC5, NOL3, IL2, EPHB3, ELANE, MLLT10, NT5E, ITGB1, EPHB2, BGLAP, NCAM1, RUNX2, INHA, DCT, BCL2, MYC, FOXN1, CTNNB1, E2F1, NRCAM, CLDN2, APP, NPPC, SPP1, LIMA1, OVOL1, ADAM2, PGK1

Column: DataSheet_1.xls-HEB_targets_Fig_2B-HEB_Activation_FC_1_5_ttest_0_05_shRNA_HEB_in_Jurkat
Caption: Advanced qPCR mix (Wisent). Primer sequences used for specific mRNA amplification are listed in **Supplemental Table S1**  Click here for additional data file
Genes (321): ERI1, TATDN2, EGR1, P4HA1, FABP3, NEU1, MRPS24, FOXD1, PIM3, JADE3, TDRKH, RAG2, MORF4L2, USP7, HOXA1, PPFIA4, ZFP36L2, NGLY1, HECA, KCTD12, CA8, ARG2, BMPR1A, BLCAP, MGAT4A, TNFRSF21, ADAMTS19, RPS6KA3, KIT, BACE2, ARHGAP12, SRF, E2F7, ARHGEF10, GALNT6, TICAM2, SUMF2, TAF9B, LETM1, NAA30, POU3F2, SPINT2, BCL7A, B4GALT5, FAM124A, MSANTD4, ANP32E, FBLN5, DLX2, DLG5, ATF2, WDR48, LONRF1, DYNLT2, DHTKD1, KDM5B, LAMP3, SCML1, PPARA, BCKDHB, MAN1A2, OMA1, ARHGAP32, RARS2, PDK1, POFUT4, SERPINI1, H2AC17, PROK2, STK40, DUSP3, ANKZF1, MAPK1, MYO5B, BHLHE40, DNTT, MOCS1, LSP1, HOMER1, PRDX3, RRAS2, STAG3, ALDOC, DENND10, EFEMP2, CA11, PIK3R5, PAM, GCA, TBC1D23, SLC61A1, DHCR7, CDC27, NDRG1, PCYT1B, CERKL, KCNN2, TASP1, CHMP2B, TFAP2C, UBE2F, TRPM5, EXT2, ZNF273, VPS37B, GALNT10, BMP4, UBE2Q2, POLG, CPNE1, PLEKHH2, FAM117B, ALG14, BNIP3L, PIGS, RAP1B, NFIL3, RGS17, FADD, CFAP36, ID3, TMEM87B, FXR1, SLC25A18, BIRC3, EDEM1, NKAP, CNOT6L, EPHX2, GCNT1, PEX5L, AFDN, RIPK4, FCSK, VEGFA, DAB1, TMBIM6, TPCN2, MAP1A, EFHC1, IGFBP2, FBXO28, TTC4, E2F5, TPP1, ARL2BP, ENDOD1, HCLS1, SLC39A10, VCL, H2BC12L, VLDLR, ARHGEF7, SLIT1, KSR1, GOLGA5, MKNK2, WDR54, GRAMD1C, DPY19L1, PPM1H, STARD4, RFFL, EXOC4, NRN1, KANK4, TGFBRAP1, ARNT, TNFAIP3, CSRP2, DAAM2, TSHR, JPH1, ERGIC1, HK1, GCHFR, PROC, C9, UBE2W, PLEKHA1, ACAD8, PPP2R1B, KIF21B, H1-3, STC2, KHDRBS3, F8, TXNDC17, ID2, DNAAF4, CREBL2, SQLE, MAML1, PAFAH1B2, PFKFB4, COMMD8, ITGA6, CDHR1, DNAJC12, LGMN, ULBP2, F2RL2, ICOS, LCT, ASB8, SLAIN2, H3C4, JAM3, HDAC3, SOCS2, STAMBPL1, WDR5B, GNG5, SOWAHA, FA2H, ADM, RRM2, COG5, ARPP21, GPNMB, FES, SLC40A1, MCCC2, SRPRA, FNBP1, RFTN1, TBC1D1, RAD23A, HIF1AN, SERTAD3, RCCD1, DCTN4, BSPRY, NOTCH2, HEG1, GRK3, RSBN1, CHMP7, RDM1, DNAJB14, PTAR1, PIGL, FBXO4, UBE2J1, TCF12, KIAA2013, HERC5, FXYD2, DAG1, NR3C1, CD1C, PPP1R11, NKX3-1, ASS1, SOD2, HMBOX1, ZFAND1, LRRC34, DIXDC1, SOX11, SLC16A7, MTMR4, GET1, MXI1, DUSP18, RBL2, LRRC1, SEMA4A, MSMO1, ETV5, ESCO2, TRIM14, SRPK1, RPS6KB2, CHRNA3, FAM117A, KREMEN1, NCOA3, CD3G, DCP2, NFIA, MAL, EIF4B, EPSTI1, DOCK9, TFPI, MOSPD1, RAPGEF5, LIMA1, GYPC, LIX1L, UROS, DYNC2LI1, GNPDA1, POLR3K, RUNX3, PTPN3, PROS1, KCNK1, ZC4H2, BTBD3, ALDH1A2, DPCD, SERINC3, KDELR1, ATG9B, DDIT4, PDSS1, MLLT3, PRSS2, MVP, RB1CC1, OPN3, ADAMTS17, SPRY1, IRS1, DCBLD2, PLAG1, FYB1, ZBTB25, WDR89

Column: DataSheet_2.xls-MSig_-_Gene_List_Figure_6A-Strelka_Gene_list_Deleterious_SNV
Caption: predicted 19 stop gains, 10 stop loss, 2 frameshift deletions and 1 frameshift insertion (**Supplementary File 2**)  Click here for additional data file
Genes (93): PPP2R5A, LMO1, AP2A1, ELP2, PLCB3, FXR1, H3-3B, DLX5, BSG, CENATAC, PLEC, SYN1, MAP1A, MED8, PID1, ATP7B, SLC35F2, EMID1, DLGAP1, GCA, SYF2, RYK, BPHL, NEDD4L, TBC1D4, NEFM, INHBB, GALNT1, TMPRSS6, GREB1L, TCN2, BOD1L1, FAM169A, ATG16L1, AMFR, DYNC2LI1, CMTM7, SEC14L3, MYO1H, LAMB2, FADS2, KCNK5, OPHN1, APOB, KCNC1, ZMYND11, MED1, NCAPG, SIN3A, NRXN1, MPP4, KCNH3, APC, PDS5A, TLR7, DNAH8, KAT2A, NPHP4, JAK1, APOO, MN1, TTLL4, DNAH10, SFI1, PCNX4, CALM1, CUX1, STX2, ATP12A, CBR4, TMEM205, DSCAM, FGD5, BAZ2A, ULK2, ACMSD, RPP30, SMG8, NLRP6, ITFG1, CHL1, TRPM2, SLC15A3, ACCS, RALGAPA1, NBEAL1, NID1, MYBBP1A, NEFH, WDR33, MYLK, TOMM70, GIMAP6

Column: DataSheet_2.xls-MSig_-_Result_Figure_6B-Genes_in_Gene_Set_K
Caption: predicted 19 stop gains, 10 stop loss, 2 frameshift deletions and 1 frameshift insertion (**Supplementary File 2**)  Click here for additional data file
Genes (92): MAP1A, ITFG1, WDR33, FGD5, DNAH10, NPHP4, KCNC1, CALM1, LAMB2, MYBBP1A, BPHL, ATP12A, FAM169A, MPP4, APC, ATP7B, MYLK, SEC14L3, NBEAL1, DLX5, AP2A1, SLC15A3, DNAH8, RYK, APOO, MED1, CBR4, PDS5A, TMEM205, OPHN1, CENATAC, ATG16L1, KAT2A, ZMYND11, MN1, EMID1, NEFM, SLC35F2, TBC1D4, GREB1L, CMTM7, CUX1, PPP2R5A, RALGAPA1, NID1, BSG, KCNK5, TLR7, DLGAP1, NEDD4L, GIMAP6, FADS2, ACMSD, ARFGEF3, PLEC, BAZ2A, NLRP6, DYNC2LI1, FXR1, NCAPG, KCNH3, ELP2, PLCB3, H3-3B, TRPM2, LMO1, APOB, NRXN1, RPP30, INHBB, TOMM70, DSCAM, MYO1H, TCN2, JAK1, GALNT1, AMFR, BOD1L1, SYN1, NEFH, ACCS, SYF2, ULK2, GCA, CHL1, SIN3A, TTLL4, PID1, SFI1, MED8, STX2, TMPRSS6
